Paper: PMC13632142 (part 2 of 7)
Source: Rummagene, which extracts columns of genes from supplementary tables. Genes are given as human symbols even where the study used another organism, and not in the table's order.

Column: 13073_2026_1711_MOESM2_ESM.xlsx-celltype_markers-Tumour-associated_macrophage
Genes (1471): PLIN3 SCARB2 GBA1 VPS26A NCF2 C1QC APOL6 SLC35F6 USP9X PARP14 SMAP2 CD47 DPP7 PPP2R3C FGFR1OP2 CXCL16 PLEKHB2 MARCHF1 CREBRF LITAF SLC6A6 TREM2 PSMD1 HLA-DQB1 IRF1 NCF1 GNA15 CSK GMFB HSPA5 NR3C1 MSN RMDN3 NICOL1 ISCU ZBTB38 TYROBP MS4A4A GCC2 EPN1 TMEM51 YTHDF3 AP1S2 SYS1 BLOC1S1 SUSD6 ECHDC1 CCL4 FGL2 LY86 STAT2 PDE4DIP NAPA LEPROTL1 C2 GCHFR IL1B IDS MTPN WAPL CD37 WDR1 SNX24 CACUL1 APOC1 TIGAR METRNL CAPZA2 RIT1 STARD3NL LAMTOR3 SMCHD1 FYB1 LGALS3BP RNH1 NAGA DOCK2 WBP2 PDLIM7 SARAF ARL5A GOLIM4 FNDC3A TPP1 WDR26 DCTN4 HIF1A DYNC1LI1 PABPC4 GPSM3 CD300A ATP1B3 CCNDBP1 MERTK PLXNC1 GNAI2 PPP1R12A CCPG1 SH3KBP1 PLEKHM2 RNF145 ID2 HSPA6 C1orf54 DHRS7 KDM6B CDC42SE2 CD53 TSC22D3 GLS VAMP3 EMC10 ZBTB7A RGS10 MCOLN1 FAM120A MVP IRAK1 UCP2 CMTM6 TNPO1 ROCK1 NRBP1 ARL4C AGPAT2 JMJD1C HCST GK YWHAH MGAT1 PDE4B SVBP FERMT3 GIT2 ITFG1 SDHD IFIT2 CDC50A CLTC PJA2 C3 LY6E RHOG LYL1 DNASE2 SND1 ADAR RDH11 CORO1C CYB5R4 ADAM10 XAF1 PRKAG2 TPST2 WASHC4 FBXO7 RAB8A GLG1 ENG BRI3 PTPN6 PRDX1 ATP6V0E1 OSTF1 RAB7A NUFIP2 LILRB4 TMEM109 TGFBR2 RNASE1 CAPG AKIP1 CPM LSM6 VIM SDHB PTBP3 CREM RNPEPL1 CELF2 GPX3 PLEKHA2 TMED10 ERP44 HOOK3 CCL3L1 ACP2 LACTB CADM1 EPSTI1 TGFBR1 HADHB FNIP2 LRP1 DOCK10 GGA2 ATF3 FCHO2 SLCO2B1 ARPC1B ISG15 TNFRSF1A NUBP1 HCK CD86 RPN2 AKR1A1 PPIF NSL1 WDR82 GLIPR1 HACD4 FAR1 PDIA3 REEP4 MS4A7 TRPV2 ZMIZ1 LACC1 PICALM RNF166 FOXN3 DRAM2 OXA1L EMILIN2 RGS19 ABL2 PAPSS1 SLC38A6 ASAP1 DST S100A4 PLBD2 BCL2L1 TRA2B CIMAP1B CD33 NAMPT LTA4H CAP1 CMTM3 CORO7 SRGN FAM50A NCOA4 IST1 CLEC4A CD276 PPP4R3A ABCC3 ADCY7 HLA-DQA2 ATP6V0B TDP2 KIAA0930 MCL1 FNDC3B SLC16A3 LMBRD1 SLC4A7 MFSD12 VASP MCUB TFRC GIMAP4 MPP1 UBE2F SAMHD1 EPB41L2 ITGAV PILRA TMEM50A LAT2 WARS1 ABI1 CD302 BOD1L1 ITSN2 TRIP12 NFKBIA EPS15 RBM5 ARRB2 ZNF106 ETS2 ELOVL1 NPC2 SQOR NCSTN ACAA1 CTSL TMX4 KIDINS220 VAMP8 FMNL1 ARHGAP4 SLC11A1 SPAG7 FCER1G SMCO4 SCAMP2 GALM GLIPR2 AIDA MBD4 SLC38A10 HSD17B11 TWF2 EMP3 UQCC5 TMEM70 LAP3 SELENOT XPO1 HPS1 NCOR2 MAP3K2 DCAF7 RAB5C FGR NAIP ICAM1 CORO1A WDR11 JOSD2 RTN3 MAFB APOE RIOK3 WSB1 IVNS1ABP ANXA4 IL13RA1 OGFRL1 MEF2C GYPC GDI2 FUCA2 ARHGAP30 CIAO2A TOM1 ADM STK4 SDCCAG8 ATF6 MAF ELF1 TOR1A FUCA1 ATG7 CAT AHR GNA13 STX6 RAPGEF1 P4HA1 IMMT HSPH1 AP3B1 NEU1 ASAH1 FRMD4A BLOC1S6 PSAP GRINA HOMER3 HERPUD1 SMPDL3A LRRFIP1 EHBP1L1 AKR1B1 TMBIM1 CPPED1 TMEM60 MAPK1 PHF3 CD52 NCKAP1L SAMSN1 PSMB6 PECAM1 PRMT2 SEMA4A NR1H2 GNB1 SAT1 VOPP1 NRP1 GRK2 ST8SIA4 SWAP70 KPNB1 TIPE2 BLVRA HLA-F GSAP HELZ SPP1 BNIP2 CIITA SEMA4D TNFSF13B CXCL10 C1orf162 BIN2 AMDHD2 BMP2K CLIC1 DUSP3 LIMS1 SFT2D2 FCGR1A ANXA1 STARD3 HEXB HNMT UBE2W CLCN7 ZNF385A MPC1 PLXDC2 TKT ERP29 RAP2B LPIN2 GBP2 FBP1 NHLRC3 CAMK2D LCP1 MMP14 CAPN1 CHD9 PEPD ARID5A NOAZFP TAF10 LPXN C3AR1 BASP1 PDCD6IP PITPNA GIMAP7 MAPKAP1 SLC15A3 RTCB POMP LAMP1 TUBGCP2 AP2S1 IRF8 RALA MBNL1 KLF4 CAB39 CCL3 STOM NIN CCL4L2 PTGER4 GLRX FAM111A TGOLN2 CYLD NUDT1 LIPA TMEM9B CEP170 LRPAP1 CFL1 S100A11 RAB9A ME2 CTBS RNPEP PPP1R18 ACSL4 SORL1 OSBPL8 SERPING1 ZDHHC12 CHCHD10 ARRDC3 CARD8 TYMP CYTH4 KCTD12 LPCAT2 CFD PSMA4 ATM RAP1A ZEB2 IL7R SDSL ABCG1 CREBL2 CDC42 FTL GRN NUDT16 LAPTM5 COMMD8 SLC66A3 TNKS2 DUSP1 ITGAM TNFAIP2 RNF149 BACH1 HSP90AA1 CLEC7A TNFSF12 ATP6V0A1 NCK1 ALCAM FNTA CMKLR1 ARAP1 NRP2 PRPF38B SLC29A1 SH3BP1 MAP3K8 RNF213 AXL CALR PTK2B FKBP15 GLMP FCGR2B ATL3 PSMF1 BHLHE41 ADORA3 GSTO1 CBR1 BEX4 MAX CCL5 CYTH1 PAK2 STX11 CNPY3 PSEN1 EIF2AK2 RASSF2 TAPBP ENO1 RNF144B AP2A2 TNS3 TAOK3 PLAU TENT5A PTEN SLC25A19 CRTAP LARP7 ATP6V1A ATOX1 ACOT13 FCGR2A HSPA4 CMIP DHRS3 NUCB1 RNF130 LARP1 AIF1 TMEM37 NFKB1 HLA-DRA UBE2E1 CTNNBL1 OAS2 IL2RG DSE DIAPH1 ITPRIPL2 PYCARD PTPN2 MMD PLA2G15 BST2 HLA-DMB ARHGAP18 NDFIP1 PLIN2 SLAMF8 FLII RHOA HSP90B1 GMFG DBNL FDX1 LIMD2 CYFIP1 HNRNPU GYG1 BTK ALOX5AP MAP7D1 NRIP1 LILRB2 PRDM1 RECQL RHOQ FOLR2 CDKN1A ADAMDEC1 SP110 MDM2 VTI1B CSTA MGAT4A SPNS1 TRADD MAPKAPK3 IFI35 CCDC50 MPEG1 TSPAN4 ARHGEF2 SLC43A3 IRF7 CD81 MIS18BP1 TLR2 NFKBID ABHD12 ADISSP ATP6V1C1 ADPGK IDH3G ITM2B RNASEH2B CCDC112 SLC43A2 TMEM33 MNDA PBRM1 MAP3K11 GALC TUBA1B DNAJB14 DCUN1D1 PSME2 HLA-DQA1 CD44 DCK ALDOA TMEM176B EDEM2 CAPZB HCLS1 NFE2L1 NBN TFPT EPB41L3 KPNA4 ERBIN SNX5 IFI44L CD58 HTRA1 SQSTM1 OAS3 TMEM259 CD48 ABI3 NT5C3A ACOT9 ZFAND5 RCSD1 PLEK TM6SF1 FCGR3A UBE2D1 SAT2 LGALS3 CCM2 TGFB1 LGALS1 RNF135 TPM3 UBE2E2 ARPC4 PHACTR4 AP1B1 CCNH IL17RA PHKB REL TOR3A PBDC1 C1QB CKLF BLOC1S2 HVCN1 ZNF638 PMP22 SIRT2 ARSA GABARAPL1 STX8 REX1BD TFEC DNM2 CANX FCGRT LTBR GNPTG ZFYVE16 VPS35 LY96 SIL1 PDXK C5AR1 NUB1 UBAC2 DPYD PTPN18 MRPS18C SCAF11 DAB2 VPS13C NUMB GABARAP USP15 CREG1 SNX8 HPCAL1 MANBA LCP2 TMEM176A CD14 PLEKHO2 UBE2L6 MAN2A1 CLK1 VMO1 ACSL1 TMT1A TRIM14 GSN ATP6V1B2 ARF3 IFI16 AOAH GNAI3 TCIRG1 GPRIN3 PIK3AP1 TMEM126B COQ2 ATP2C1 RBMS1 TBC1D9B CXCL9 CYBB MACF1 OAZ2 TMED7 TMED5 CDV3 DNAJC10 PKM PDIA4 POLR3GL SKIL PREX1 SZRD1 ADAM28 DESI1 CALHM6 STT3B IFITM3 SLC31A2 FRMD4B MBD2 ARPC5 STAT1 DTX3L B2M TBXAS1 SMIM30 VAMP5 OAS1 EXOC1 LYSET RAC1 NIPBL RANBP2 CEBPB ZC3HAV1 TUBA1C UQCRC1 GLUL FBXL5 GPR155 EEA1 MXD1 PNRC1 C6orf62 PLBD1 DMXL2 FAM91A1 CSF1R IGF2R NPTN SLC40A1 RNASE6 EIF4G2 IRF2 PRKACB ARL6IP5 CNDP2 BCL2A1 TANK P2RX4 STX12 SDCBP AGTRAP UBL3 IFNGR2 GPATCH2L CAMK1 GPNMB SHTN1 DNAJC5 IFNAR1 PRMT9 SMARCA5 PHC2 BAZ2B PLSCR1 SH3BGRL CTSB VMA21 FN1 RIN2 RAB20 CISD2 GNB4 PUM1 HLA-DOA TMBIM6 EFHD2 CALM1 IER5 VASH1 UBALD2 UNC93B1 UTP18 LASP1 APBB1IP EVI2B BLVRB CST3 ARID4A TAGAP BCAP31 NAGK ATP2B1 MRC1 ETV6 ABR NINJ1 UBXN6 MYO5A NUDT14 DOK3 CD63 PIAS1 PSMD7 MPDU1 M6PR PRNP KYNU LEPROT CYB561A3 SH2B3 CORO1B B3GNT2 ARFGAP3 C1QA UPP1 PSME3IP1 CD163 ST3GAL6 STARD7 HBEGF CARD16 BCAT1 TLR1 UBC LYN ANXA5 STXBP2 DYNC1H1 SH3BP2 FABP5 G0S2 MEF2A MARCKS SEL1L MITF SOCS6 ZDHHC24 IFI27L2 MSR1 TMSB4X ABHD2 SIGLEC1 RAP2A ARL2 GCA MPV17 SP100 IFNGR1 SLC2A3 ANKH CHMP1B SLC1A3 SLA ACTB MAP2K1 RNF181 SERPINB9 FBXW5 RRAS GPR183 SPATS2L FMNL2 ARL8A CAPNS1 RDX CSF3R NFKBIZ RRAGC CLEC2B SPCS3 ARL8B RIPK2 CD83 LYZ NMI PSME1 DUSP2 HLA-DMA IL4I1 TXNIP NQO2 CLTA TRAPPC1 GNAQ PSMB9 RBM47 SMIM20 TCF12 RPN1 YME1L1 TLE3 PLK3 TMEM127 ADAM8 CD4 EFCAB14 ABCA1 PHF11 RAB10 CPEB4 RHBDF2 ETV5 COMT SPRED1 SGPP1 PTPRJ INPP5D WAS ATF5 DUSP6 SLC71A2 MTMR14 CEBPA G3BP1 VAT1 DLD ACP5 NRBF2 RGS2 PSMB8 ELL2 STX4 MAP1LC3B RENBP CLN8 MESD IL10RA TOLLIP CD74 ACTR1A KLF2 TLN1 BTG1 CPQ CEP350 HSD17B12 KLF6 CYBA NCF4 TNFRSF1B SYK USF2 ANKRD12 FKBP5 MT-ND3 CYBC1 CALM3 PARVB SERPINB1 TNFRSF14 PTPN12 BCKDK RAB5A CFLAR HLA-C PHACTR1 PLD3 NR1H3 OGFR DOK2 DENND3 CPVL PPP2R5C RAB14 DAPK1 PPT1 RXRA LST1 SGK1 IKZF1 CHST11 DOCK4 HAVCR2 STAT5A MFSD1 GDE1 PTPRE CDS2 LAIR1 FOSL2 RNF114 IFNAR2 ADGRE5 MGST2 SETX NR4A2 GLUD1 IL6R MICAL1 PGK1 HSPA1A CYP27A1 DHRSX GATAD1 HLA-DPB1 ENTPD1 IFIH1 FNBP1 CNOT1 FTH1 SPG21 ALDH1A1 SLC31A1 ADA2 SAMD9L GPX4 ATP6AP1 CTSH SNX14 PPP1R15B SNX1 NUPR1 SLC25A11 UGP2 FOS ADAM17 APPL1 NAAA RAB29 TAB2 ZNF331 CXCR4 PLEC CASP4 TENT2 RNASET2 ARPC2 SH3GLB1 GM2A ATP6V1F ZYX PAK1 GPCPD1 MACROH2A1 PLA2G7 EML4 ARPC3 UBA6 ALDH2 RBPJ PTAFR ETNK1 ATP6V1H IL18 TACC1 STAT6 ATXN1 ERO1A CCDC107 CLPTM1 MOB1A GPR108 YIF1B LILRB1 NPL ATP13A3 PFKFB3 SOAT1 RREB1 MAT2A FUOM AKIRIN2 WIPF1 ADGRE2 TPMT GATM OSBPL1A OSTM1 CRYL1 SIPA1 IFIT3 RB1 SNX10 LAMP2 LTC4S PFN1 SNX3 CEBPD HK1 BNIP3L MIF4GD GPR34 EFR3A PML CUX1 TMX1 CD40 ITGAX GAK OLR1 SCPEP1 CCL18 PGD NEK6 MT-ATP6 NFKBIE UTRN NABP1 ARHGDIA ITGB2 HADHA PKN1 GIMAP1 P2RX7 IGSF6 GGA1 ANXA11 SH3BGRL3 JKAMP GAA TMSB10 SLC20A1 NCEH1 CYRIB IFIT1 ATP6AP2 CMTM7 HLA-E ACADVL CTSS PSMB10 GUSB MX1 GNPDA1 LRRC25 GRB2 SERINC1 DICER1 PSMC2 CCL2 LGMN MMP9 ERICH1 IQGAP1 SNX17 IFI44 THEMIS2 ILK MAT2B CTSD LPAR6 ACER3 LYSMD2 UBAC1 DNAJC7 ZFP36L2 LYPLAL1 FPR1 WIPI2 PTTG1IP CD68 HLA-DRB5 ACTR2 MYCBP2 ADAM9 RGS1 COMMD9 DRAM1 PLXNB2 SF3B1 VEGFB ATP6V1E1 NFE2L2 MYO9B DCP2 SPPL2A ATP6V0D1 TTC1 FOSB LILRB3 PRR13 EVI2A ACAA2 PTPN1 AZI2 RAP1B PCGF5 SGPL1 TAOK1 CD84 A2M APOBEC3C RALB ANKRD44 RASSF4 KPNA3 DPYSL2 DPH3 LNPEP CTSC NUP62 UBE2D3 HTATIP2 ZNFX1 BAZ1A TCF4 AKAP13 DNAJB12 PTPRC GNPTAB TRIM22 LSP1 ZFHX3 TLR4 RILPL2 SEC14L1 IFI30 MX2 EHD4 TTYH3 COMMD4 IQGAP2 DDX3X NOP10 FLNA MBP USP8 VSIG4 SOD2 TNFAIP3 HSPA1B CTSA MGLL RCC2 HSD17B4 LSM10 MARCHF2 NUP214 LAMTOR1 SNX18 SERPINA1 RAB32 NTAN1 UROD SLC25A24 TSPAN14 NECAP2 DEGS1 PARVG ZNF267 SIGLEC10 OLFML3 PLEKHO1 PARP9 GBP4 PLOD1 SDF4 OS9 SASH3 CD93 CCR1 KCNMA1 PLXND1 ARHGDIB PSME4 SNX27 DOCK8 ANKRD10 DAZAP2 TRIM38 SERPINF1 RSU1 CSF2RA HLA-DPA1 STX7 PARP12 SPI1 PTGS1 ADAP2 RAB31 SNX6 RIN3 OAZ1 PACSIN2 TNFAIP8 OTULINL FEZ2 WNK1 TCN2 ATG3 PLAUR FYRD1 SDC3 SHKBP1 RGL1 TPD52L2 YPEL5 TM2D2 GAL3ST4 COTL1 HLA-A PEA15 SLC8A1 SHISA5 STAB1 CAPZA1 QKI IDH1 PLTP VPS29 GNS RABGAP1L DNAJC15 SYNGR2 PFKL OSGEP KCNAB2 SLC11A2 QSOX1 SAMD9 BID TIMP2 MYOF APLP2 IFI6 MS4A6A TALDO1 SIRPA HEXA SNX2 ST14 SKAP2 STK17B NUDT3 SLC7A7 SNAP23 FPR3 TSPO MKNK1 RAB8B CYTIP FXYD5 SDS ETF1 GLB1 GPX1 CASP1 HLA-B SGK3 TMOD3 HM13 CD82 RALGDS VSIR PHACTR2 MAPRE1 FBXL15 SERPINB6 NADK LGALS9 COXFA4L3 CBFB ITPR2 IFI27 LENG8 TAP1 ZMYM2 CELF1 MLX RPS6KA1 MYO1F ALOX5 CYRIA CTDNEP1 PAG1 AAK1 GPR65 GPR137B CCDC88A ZNF655 GLA LHFPL2 HLA-DRB1 TXNDC12 SELPLG GLOD4 BAX SFT2D1 RASGEF1B TMC6 SMURF2 HS3ST1 APIP ACAP2 CTSZ XRN1 PRCP RAB21 UBE2Z ATP2A2 GBP5 RNF13 ACTR3 HMOX1 TGFBI GBP1 COLGALT1 SSR1

Column: 13073_2026_1711_MOESM2_ESM.xlsx-celltype_markers-Secretoglobin_mammary_luminal_cell
Genes (610): TARS1 MRPL27 TIMM50 COX14 ARL1 SEC61G AARD MRPL24 ZDHHC24 EIF5B ATP1B1 MLPH ZNF593 COX17 CCDC124 RBPMS MT1X BLVRB CD59 MT-CO2 FNIP1 FMC1 RPL26L1 PTPMT1 CDK12 CIAO2B OXLD1 PABPN1 ATP5PD TIMM17A MRPS30 SCAND1 PSMD9 C19orf53 PRELID3B ATP5ME CHLSN SELENOM PSMB5 HMGCS1 RPL23A CSNK2A1 MAGOHB P4HA1 CASC3 MX1 MT-ND2 TMEM50B NDUFA11 PRXL2A RPS17 S100A13 NDUFAF8 TMEM14C ERO1A DEGS2 TNFRSF12A GPATCH2 HEBP2 NDUFAF3 PSMD3 MRPS10 DCAF10 TRAF4 KRT19 EDF1 S100A14 FTH1 PEBP1 HSPE1 MED1 H1-2 IFI6 MRPL12 DDRGK1 PFDN4 ZNG1E YIPF3 GRINA SNF8 VEGFA CYSTM1 ADRM1 NTPCR MAP3K20 MED19 RAB11FIP1 ISOC2 SLC12A2 DCTN6 MRPL13 MAL2 MTHFD2L UBE2H UBE2L3 CSTF3 DYNC1LI2 CHMP2A CHCHD2 RHOD AGR2 YIPF2 S100A16 MRPL32 ZDHHC9 TMEM14A NDUFC1 RTN3 BPNT2 UBE2F MRPL40 RHOBTB3 INSR TSTD1 PRRC1 A1BG RAD23B MSMO1 PSENEN GPATCH4 PPP4C SMIM29 AP3D1 NDUFA8 PRELID1 NR2F2 GATA3 GID8 NOP16 GADD45GIP1 SUPT5H TFAP2A C5orf24 DESI1 GTF2H5 RAB25 SLC25A4 PYCR1 PRLR PSMD4 CYTH2 UBA6 ZFAND3 MT-CYB MSL1 FAM162A NAA20 HRAS NUTF2 SSNA1 SYPL1 TOB1 CNIH4 CUTA SKP1 UQCR11 FLAD1 TMEM9 TPD52L1 PPFIA1 ZNF91 MRPS33 CCT2 LSM1 NR2F6 NCBP2AS2 MAP7 PAICS MANBAL GNG12 ENSA PHLDA2 SMIM22 JPT1 TMEM14B H2AC6 RPS18 DYNLRB1 NUPR1 ZNF217 CAMK2N1 SLC3A2 CD24 CYB5A SLC35E1 ENAH SERINC2 SLC35B1 ATP5MK GFPT1 CNOT2 CTTN ADIRF COPS9 TMEM11 MRPS12 SINHCAF SCOC ARRDC1 UBE2V2 PAK4 PIGP ZNF703 MRPL52 POP7 KRT8 WIPF2 ISG20 DNAJC12 ARL8A UQCC3 NDUFB4 EIF2AK2 TSPAN13 CLU PGRMC2 RRP15 TAOK1 ECH1 ANKRD30A TIMM44 PSMA7 PIP FBXO9 SLC39A3 RAMAC SNRPE SAR1B MIEN1 AIG1 AGR3 ACBD3 ATP6V1G1 LLPH MMP24OS MRPL58 DHCR7 CHD6 MARCHF6 MT2A EEIG1 LDLR FOXA1 CENPX GPR160 C8orf33 PAFAH1B3 HIGD1A RNF114 NCKAP1 BCAS4 LARP1 DPCD CPNE3 MIF MED29 FAM91A1 PAWR DYNLT1 STX16 MKNK2 NME4 SLX9 DNPEP NDUFV3 DSG2 NOL3 ELOC IFT22 NSFL1C SDHC MRPS18A UCHL3 SDF2 COA3 RAB5IF DSTN NAXE BUD23 SRD5A3 SEPTIN9 CHMP4B HMGA1 ATP5F1E ISG15 TJP1 KDM5B CRACR2B ATP5MJ OCIAD2 LAMTOR5 SYAP1 RNF213 GPI CAND1 SUN1 PPP1R14B TCIM HSBP1 MRPL55 LONP2 LYPD3 METRN JPT2 DDR1 MICOS13 COMTD1 SLC25A1 RABAC1 JTB NPDC1 ORMDL2 REEP3 NHERF1 GSTM3 SLC25A39 MT-ND4L PDXDC1 FAM174C TOMM20 COMT COX6A1 SVIL MRPL41 CRLS1 UTP23 KRT7 NDUFS8 UBE2M PSMD8 MSRB2 PRDX5 PFDN6 BRD2 ACP1 MT-ND6 ANAPC11 MT1E RAP1B SMS STARD10 TMED9 NQO1 STAT1 CLDN7 SLC39A6 TMEM147 HAX1 COMMD3 PTRH1 RABIF GSE1 FAM174A HILPDA PTPA HDLBP RBIS ZMYND8 PARP1 CCDC6 MPC2 EEF1E1 TRMT112 DDT CLTC MRPL36 FAM110A C14orf119 SOX4 RBCK1 HACD3 ROMO1 YIF1A IFI27 BSG EMC3 ATP5PF DNAJC1 H2AJ MRPS7 RPL37A TSPAN15 FAM177A1 SMUG1 YWHAG SCAMP3 EIF2S2 SLC38A1 UQCRQ ACTN4 ATP5MC1 TSNAX PRSS8 CNPY2 EPRS1 TMEM208 TM9SF3 SAMD4B SCD GAMT LRATD2 AP1M2 ABRACL ARFGEF3 NHP2 CFAP298 PLAAT4 ADAR TIMM13 ERGIC3 EFR3A ADK H3-3B CDC42EP1 GET1 DLGAP4 CCDC186 TFF1 ATG101 SELENOH LARS1 SPDEF RABL6 BEX3 AREG CRIP2 AFDN TMEM141 SELENBP1 KCNE4 SDC1 PSMB7 LY6E HES4 COPZ1 MRPL14 PSMD11 YWHAZ CRABP2 SKIC8 COA8 CLDN3 KRT18 DSP MYO6 DCPH1 PRDX2 DPM1 APP GRB7 WDR13 ARIH1 NDUFS6 STAU1 QPRT DAD1 EIF6 PCMT1 SETD5 KIAA0040 COA4 KHDC4 CERS4 ORMDL3 PBX1 CA12 COX20 DYNLL1 DLG1 JUP SPTSSA TOR1AIP2 TSEN15 SDC4 IARS1 OAS1 ERGIC1 MRPL22 IFITM3 EIF3H MRPS26 HNRNPAB ESRP1 CDH1 JARID2 EIF3B RPS14 RHOC SUCO CTNND1 COXFA4 HSD17B10 SORBS2 CAST MBOAT7 TMBIM4 BST2 DNTTIP1 S100A10 RPL36 CCND1 MACROD1 DDIT3 TRPS1 LLGL2 MYLIP MGLL CHMP2B KTN1 RNASEH2C CTNNA1 COX8A HOOK2 TMA16 RRP36 RPL19 MRPL21 TPD52 MGST1 STRBP TBCA PTGES2 EIF4EBP1 YIPF6 BNIP3 UQCR10 TNNT1 EXOSC4 TMEM132A AGPAT2 PANK3 H1-0 TXN NME1 CRB3 PPP2CB IRX2 ARHGAP29 TMEM205 PHB1 MT1F FNBP1L S100A11 SNRPB2 IFRD2 MRPS14 SNRPB UBE2L6 ZNRD2 NDUFAF2 TULP4 ERBB3 PLPP5 ADNP GET3 CYB561 H2AC25 EXOSC5 PLAAT3 SQSTM1 NOC2L EPCAM GUK1 LURAP1L LRRC59 MYDGF UGCG SPINT2 ATOX1 CCDC167 PPDPF HSPB1 RAB5B GOLGA2 CXXC5 DRAP1 CCDC57 MARCHF5 SQLE FKBP4 SNAPIN SF3B5 CERS6 NDUFB7 MDK IFITM1 PARD6B LAMTOR2 BOLA3 AP3S1 AHCYL1 TMEM134 NDUFA2 REEP5 ERBB2 ELP2 TCEAL1 NDUFA13 COPE PHPT1 TCEA2 TMCO1 ANTKMT XBP1 PERP PTPRF DDA1 ERH COX6C STARD3

Column: 13073_2026_1711_MOESM2_ESM.xlsx-celltype_markers-Mammary_basal_cell
Genes (1764): RBM15B RNF187 EIF2S3 MPZL2 MGP RBM8A RNF7 FBL KRT14 CFAP20 ALDOA ARHGAP21 ZNG1E NKTR PTGFRN NUP50 DGCR2 TOP2B PMM1 MOB4 STK17A MCUR1 P4HA2 EXT2 GABRP DUSP11 S100A10 SMC5 ARPC5 DCTN3 MGST3 SHARPIN NELFB HNRNPH1 CDCA4 ZNF292 ACTL6A TUSC1 ZBTB20 ADK SELENOM TXNDC12 C1orf122 INTS10 SDF2L1 PTK2 AK6 RRP15 CNOT12 SUN2 COMMD5 IAH1 MAP3K13 CDC5L VGLL1 GRHPR AGPAT2 HNRNPA3 ARPC5L CACYBP TCTA ALG3 SYPL1 SEMA3C MRPL14 CAV1 NELFE UQCRC1 PRPF19 PPP1R11 TGS1 PPP1R8 H2AC8 ARL16 ATP2B1 DRG1 SPAG16 COMT SAE1 TIMM50 MYL6B VAMP3 TKT EPHB3 DGCR6L CDK16 PDLIM5 API5 IMMP1L EMC2 RPP25L C1QBP DSTN LAMB2 NCSTN MT1X PRPF38A JOSD1 CHCHD10 BAG5 CALR TMEM106C SRM PLPP2 FAM91A1 CNFN ZNF322 SRPRB HAT1 ITGB4 CDH1 WDR6 C8orf33 DVL3 ZNF24 ARLN EIF1AX GGCX PHLDA1 NBDY LZTS2 CLIC4 LPP CACUL1 BEX4 SCPEP1 ZBED11 GNL1 RGS2 NDUFS5 NDRG1 RAB40B MED19 COPRS STK38 G3BP1 RAD21 H4C8 CRBN NET1 ISYNA1 UNG ZNF706 ARIH2 EIF2B1 TIFA PDLIM4 PNO1 BTF3L4 PRKDC VPS37A LDHA TRIM29 DKC1 MTAP MFGE8 MRPS21 LSM14A TM7SF3 BLVRB KLC1 EIF3E NOP56 MEA1 GLS IRX2 PELI1 NOP16 FLNA EIF5A NAT14 SSB EHMT2 HMGXB4 UROD MNAT1 TMEM69 MAN1A2 MIA ATP6AP2 KLF10 GYG1 VWA1 VEGFA HSPA9 DDAH2 CMC2 UBE2V2 ACADM KANK1 EIF3L NFKBIL1 HMGA1 TMEM14A BGN NOB1 SAA1 LZIC SS18 NCK1 SNX4 CCDC107 ZNF22 WWTR1 TM2D3 TUBA1C NUCLEOLIN CRYZ NSFL1C MED28 NCBP2 PIAS2 ANXA1 CPQ PDHB TCEAL9 MPST SAYSD1 ABT1 RO60 XPC WHR1 TMED1 SCOC TRIM2 RNF139 PTPN14 KRT16 MTCH2 NOC2L RBM42 TAP1 TRAPPC3 UPF2 IFI27 FBXO25 CTNNB1 YIPF2 HADHB SMIM10L1 NES TSPAN5 ARC ADAM15 NUDT21 GLG1 MAP1B CBY1 FAM3C CRYAB AP3S1 RAB18 SLC1A5 SLC39A4 SOD3 MDFI GSTP1 GRINA CHD7 CREB3L2 COPS5 CSNK2B DYNC1LI2 RCAN1 IGFBP2 CORO1C HSP90B1 BCAR1 OBSL1 NFE2L2 NAA15 CEBPG UBQLN2 BCL7C PYCR1 KRT81 METTL9 TCAF1 MAGEF1 RCN1 BOLA1 DESI1 BUB3 ARMC1 MED30 IFI44 DNAJC10 MTDH TP53BP2 AKAP1 SIAH1 PTMA S100A2 BEX2 SURF2 SNX7 DNAJB11 CCT4 ZMAT5 CDC42EP3 ANXA4 PPP1R14A BRIX1 PPP1R13L BMPR2 IFI27L1 RIOK1 NTAQ1 NNMT CHD9 IRF6 PFKP TXNDC9 TCF7L2 RAB2A OSBPL1A PSMA3 SLC39A7 HSPE1 CD47 ECHS1 CALU PLS3 EXOSC7 TCEA1 MED21 RTCB CYRIB EWSR1 CP CC2D1A LSM3 SH3BGR MYL9 MAN1B1 BLOC1S4 NDUFAF2 SAT2 ARHGEF9 NEXN PGRMC2 MAD2L2 PRKCI DESI2 EPS8L2 POLR1H LYPLAL1 FNBP1L GART COL18A1 FAM234A USP10 STK3 SNRPB2 NIPSNAP3A KCTD20 FDX1 MPZL1 HBS1L ALDH18A1 TARDBP TNC CKAP4 STK38L BBX MYADM PCSK1N FUBP1 DPM1 RPL8 BOC TMEM216 RAN TUT4 TSPAN6 CNPY3 ENOPH1 SRSF1 PLK2 MIB1 EDN2 TGIF1 EPM2AIP1 EIF4A1 ACOT13 DCAF13 PHGDH FXYD6 CCT3 LRRC59 SMAD4 MCFD2 PRDX4 PCNP TPD52L2 STX12 MTSS1 ESRP1 PFN1 PTP4A3 PGD RBFA MAPK1IP1L VCF2 NT5C3B CCDC167 CTDNEP1 ZNF428 AHSA1 TSPAN3 EIF4H HSPA1B GTPBP4 RAE1 ZCCHC17 ELOVL1 TSC22D4 GDI2 ELF5 NDUFA8 ISCA1 FYTTD1 MAOB BLCAP SCRG1 HYAL2 STAMBP SERPING1 CRABP1 OSTC PPP2R2A SUMF1 MRPS18B S100A6 RAD23B SELENOW ATP2C1 EIF2B5 PIN4 IFT57 MRPL13 H2AC6 RHOD CARS2 DBI MXRA8 CUTA RRS1 KIAA1143 SVIL FKBP10 DAXX SNU13 STAT2 ACAA1 VKORC1 GBA1 GLIPR1 ATP6V1D BIRC2 NEDD9 HACD2 MRPL37 EN1 SNAI2 TMEM68 TAF9 PEDS1 EIF3D DYNLT3 RBP7 MRPL21 ACTR3 KLF4 MAGOH HACD1 UBP1 GGH B3GAT3 PPP1R12A PHLDA3 ERRFI1 AGPAT1 COPB2 RRAGA LUC7L2 AZIN1 MLF1 CD59 MT1F UBQLN1 PAM ARMC8 P4HA1 EIF2S1 COTL1 HIBCH RBBP7 DPM3 DERL1 TRAF4 RSU1 NSMCE2 PAWR TMEM237 VCL APP ATP2B4 GALK1 PXMP2 P4HB CALD1 PSMB4 PTDSS1 SEM1 SPTSSA TLE1 CDC37L1 PSMB1 MRPL50 SDF4 UQCRFS1 VPS26A THAP11 TMEM63B COMMD1 TXN FAHD2A ZNF511 TUSC2 LRRC47 CDC123 MBNL2 DUSP2 GAR1 MYL12A PFN2 DHRS3 TBCC DDT FHL2 RPL35A MAP3K20 MDK STAC2 ERICH1 MAF1 TM2D2 TRUB2 PEX39 MCCC1 CAV2 UBR5 C15orf61 ENO1 H3-3B HLTF DDX24 DAPK3 SYNCRIP HAPLN3 NOL3 YAP1 PITPNB C1D GLI4 UFD1 LSM2 LHPP DAAM1 LTAP1 HNRNPA1L3 FMC1 LPIN1 TPM4 KRT5 IL17RC ADAM17 PSMD7 H1-2 RPP21 ZFAND5 HSPA5 AAMP GBP1 SLC25A4 RRP36 FNDC3B PDLIM1 AGO2 STMN1 GET1 SYNE2 CTBP2 SLC35F5 LARP6 YBX1 RMDN1 ZNF638 DDR1 SLC2A1 RRAS LDOC1 TMEM183A NOP58 ATRAID NUTF2 COL4A2 CTNNBIP1 WDR82 CNBP DUSP14 NUDC PRPF18 RNMT UTP23 CNN3 SDC1 GLRX3 TAP2 TIAL1 BZW2 SLC30A5 PDLIM3 GFPT1 CKS1B FUBP3 HSBP1 CCT7 ST14 YES1 TIMMDC1 ADGRG1 CDC26 DYNLL2 EEF1AKMT4 TM9SF2 SCARB1 RNF5 ITGB1 PTPRK TNFRSF21 LYRM4 MAGED1 TMEM263 HRCT1 UBE2W POGK POLR2K HMCES TPM1 LGMN HMG20B ABHD5 SERPINB5 SHMT2 DEF8 PMP22 RDH11 SLC41A3 RARS2 DEGS1 CTHRC1 DCUN1D1 CLIC3 RAB7A MAPK1 KLHL42 RBBP8 ARL5B SLC39A1 HDDC2 ATPAF1 HNRNPK CAPS ATXN10 PAK1IP1 ADPRS PRKX SRPK1 EIF1B DPH3 POLR2C RDH14 YWHAQ TRIAP1 CFDP1 MEF2A PFDN4 MYL12B ROPN1B TIMCC SLC43A3 CCDC50 ENTPD6 MRPL48 MYLK RNF11 EXOSC4 PTP4A1 PAPSS1 TFG PDCL3 HILPDA UTP18 LRRFIP2 RGS16 NFAT5 TUSC3 FADD LSM6 PSMB7 SET ZNF704 SF3B6 PLPP1 DSG2 ROPN1 CCNB1IP1 LSM7 SDHD RABGGTB USB1 SRSF11 GLO1 NARF XRCC6 KDM5B MAPRE1 GNL3 PLOD2 KRT23 ITGA6 TMSB10 MRPL2 IPO5 APOO SLC25A1 PTPMT1 S100A1 APTX SEPTIN10 CDK4 KCTD1 MEX3A ACSL3 C8orf82 ARF4 CNDP2 HSPA1A RALBP1 VIM FSCN1 YTHDF3 ERF CCNL1 RPL30 ACTN4 NASP PSMD12 THUMPD3 IFI44L NEK6 FABP5 FBXO3 RB1CC1 LITAF DBN1 BMS1 TMEM98 SLC66A2 GAN NDUFB4 UGP2 MYO1B RAB1A EPCAM MARCHF5 RPSA SLC33A2 PEX13 RIN2 DAG1 EMC10 PAICS USP1 PTN EGR1 OCIAD2 ID4 HSD17B12 FXR1 ARL4A PIK3R1 AIF1L GAS6 HSPBP1 TP53 IARS1 YWHAE SRSF3 RIDA NRBP2 PES1 SMTN RAF1 FLAD1 CCDC12 NOL11 NUS1 TXNL4A LRPAP1 NPTN UBXN2A AARS1 ATAD1 NAE1 YDJC RNF13 CHIC2 PSMA2 THAP7 PPFIA1 RMP24 ARL6IP6 RITA1 NPM1 TPM2 SF3B4 PGK1 MAL2 UBE2E1 OARD1 SF3B3 PTK7 BAMBI NIFK TMEM115 SLX9 TMA16 ORC4 YWHAZ MAGOHB PBDC1 KDM1A ARHGEF2 SSR2 SF3B1 AK2 SIGMAR1 C1R PPFIBP1 RAC3 AZI2 SUB1 TIPRL UQCRHL CPM ITGB8 PDCD6IP GPM6B SAV1 KLK11 CDC42EP1 RIT1 REXO2 CHCHD3 FBXO22 ZNG1A TSN TMED9 SNRPB CHPF PEG3 PDLIM7 CCNG1 APOE ASNS CHRAC1 RPN1 DPCD CEBPD FBLN2 TIMM17A LY6E DYRK4 MRPS10 WDR74 RPL7L1 TNFRSF12A NAA50 KCNMB1 CDKN2A DCAF12 SBDS COMMD2 CMTM7 FAM162A ETHE1 RPL15 CLN8 TIMM8B MIF FBXO21 NDRG2 ANP32B PLXNB2 APPL1 DCP1A KDSR IFRD1 ZNF146 DNTTIP2 MRPS28 RAB6A SAMM50 WDR77 PSMC1 NDUFA6 CSE1L WDR43 RING1 CMTM6 IRS2 HSP90AB1 ARF1 MORF4L1 ALDH9A1 YTHDF2 PPP2CB RNF114 SNRPD2 CSRP2 COX7A2 PDCD10 ING4 NTAN1 ZNF397 MPHOSPH10 TPRG1L PSMB2 PRCC DCAF6 HSBP1L1 ARFIP1 NAPRT DNAJA2 KIAA0930 DNPH1 HNRNPM PRPSAP1 TOPORS PLOD3 MAP3K7 PPP1R16A ISOC1 EBNA1BP2 H2AX MRS2 GFM1 CREB3 RNF138 TPD52 BET1 PDIA4 ROCK2 RPN2 CHMP1B KLK5 ASNSD1 COX6A1 PALLD GSN TES ZNF644 ZBTB10 TMEM242 CTXN1 GTF2E2 TSR2 CNP DECR1 STMP1 UBE2E3 CADM1 ZFAND1 CAMTA1 LEPROT NCBP2AS2 EEF1AKMT2 BOP1 CCDC88A HIGD1A SNRPG SMARCC1 PPIC CAT GALNT3 PPCS HLA-F SRSF9 SSBP2 CRK MRPS17 GOLM1 FBXO7 FARSB HBP1 DFFA SPR MT2A GABARAPL2 FAAP20 LAD1 TAX1BP3 CCT6A TASOR2 RHOA CYC1 CKB BSG MRFAP1 HOMER3 RPL26L1 KDELR3 RRP1B OLA1 RSL24D1 CLU CNIH4 ZHX1 SOX10 CCN2 TAPBP STT3B SERTAD2 UQCC2 SNRPD3 DUSP22 CMC1 RNF24 AGRN LY6K KIF21A MYC LACTB2 SESTD1 CRIPT SNRPD1 MLLT10 C5orf15 TFDP2 ALDH7A1 ASXL1 ATP5MC3 PAIP1 ENAH SLC11A2 MAEA GAA LMNA DENND10 TNNT1 ZNF462 PSMC3 TBL1X TSPO GOLGA4 NCOA7 FDFT1 MMP7 CCDC90B TMT1A PRAME SNW1 TUBA4A CCN1 KARS1 SIRAL2 FADS2 TPGS2 PACSIN3 SLC25A36 NUCB1 KIF5B DNAJB4 UCHL5 NUDT14 ILF2 LTBR TTC19 ASAP1 SORBS2 PHYH RND3 TDP2 UBE2E2 DDX18 UQCR10 ASPH FZD6 TRMT10C POLE3 DIMT1 BCCIP MANF AARD LGALS1 TAF2 CCND3 PRSS8 FAT1 PLRG1 COL9A2 CRLS1 DEK SLC29A1 RBM7 COX7B PNRC1 ARFGAP3 DDR2 TIMM10 THBS1 NCKAP1 PAFAH1B2 PSMD11 HDLBP LAMC2 FH LYAR PBXIP1 WDR46 REEP3 CHMP4C CLSTN1 TMEM256 RRAGC GNAS C1orf56 MED31 LAPTM4B C8orf76 ACTR6 KIF1B NIPSNAP2 MTX2 GNB4 TMEM134 AGTRAP EMC8 CCDC66 ACTA2 GCLM ANKRD37 DHX36 ANKRD11 PEX2 ODC1 MRPS6 PLSCR1 NFE2L1 SMAD2 PLP2 APMAP KRT7 COPS3 ITFG1 PSMD6 SFN PPIB HEXIM1 EPHX1 STAT1 DNAJB2 ESF1 MRC2 PCMTD1 LAPTM4A UCK2 TERF1 RBPMS SNX1 PCGF5 RPRD1A CD276 ERGIC2 TUBB2A PEBP1 PRMT1 PUM3 SDHAF2 SFRP1 IMPA2 COX20 COX11 SPON2 CDC73 H3-3A SYT8 ERP44 YARS1 MTRES1 TMED10 NXT1 NUPR2 CTSV SERBP1 TOMM22 A2M ANKH CYB5R3 KLHDC3 TATDN1 KPNA4 NPC2 PPP1CB TRIM27 HSPG2 GPAA1 PCBP4 PPME1 UBA2 MFAP2 TAGLN SFT2D2 SNX12 RIPK2 MRAS HDIP1 RAB5A EIF4G1 BCL2L13 IDH1 CRISPLD1 C6orf47 PGM1 BAG2 PDCD5 LOXL2 MT1E DHCR7 HYI PHF3 CPNE1 MRPS22 HYOU1 TYW3 UBA3 RPUSD3 ABI1 LDHB SLC25A37 KLHL24 H2BC21 FGFR2 NDUFAF3 PTMS ADH5 ZNF639 UBE2L3 FAIM RBFOX2 CTSF ZFTRAF1 TMX4 SNRPE SNRPC SLC25A32 KRT15 PGM2L1 MRPL47 PRRC2B SLC3A2 UBE2F METAP2 ERI3 JMJD8 TRIP6 RPF2 CRELD2 UXS1 TMEM65 PKP3 ZNF90 MRPS18A ABCF1 PSIP1 WDR1 PUF60 PLXDC2 EFNA3 NDUFB9 EIF4EBP1 TCP1 TXNDC17 SEC22C UMPS DNAJC2 PCYOX1 CIAO2B NT5DC2 HDHD5 SQLE SEC22B COQ9 ACTR10 TMED3 GPX7 SEC13 C1orf198 HRAS CLDND1 BROX SELENOK KLC3 GPSM2 YBX3 SRSF8 RAB4A YWHAH C6orf62 NUP54 SOWAHC PPP2R1A CBX1 RAB9A PNKD RIOK3 PRDX5 IFI6 PGM3 ATP6V1E1 CD2AP LRRC41 PSMD1 C22orf39 OGFRL1 FNTA AK4 RRP9 TRIM47 LPCAT1 TUBB4B NIP7 CCDC34 UROS PRNP SHC1 FXYD3 AP2M1 TMX2 CCT5 PSMD2 ABCE1 MIMS2 RRP7A RAB34 CLMN ATG5 KIAA2013 DENND2B MCM4 SGK1 MDH1 SLC35B2 GSTA4 PCP4 BAG6 NREP ATXN3 CAVIN1 MRPS25 TIA1 GPC1 TMBIM1 TMEM64 VGLL4 S100A11 TGFB1I1 DYNC1LI1 GRPEL1 LRRCC1 POLR2F PHB1 THOC3 PDXK MRPL15 SUN1 RBM17 COL9A3 ARHGEF35 MAP4 AMD1 MYL6 LIMK2 CNPY2 NUDCD1 FERMT2 FMR1 IFT38 CDIPT SYNGR1 CHI3L1 DNAL4 HSPD1 GTF2H5 LSR NFIX ETF1 MRPS35 DDOST HSF1 ZNF7 GMCL1 TARS1 ATP6V1C1 GLT8D1 ITM2C ARID5B SDHAF3 GLMP MGME1 TIMP1 VDAC3 CCM2 PRRC2A HNRNPR PTPN11 DEXI TMEM223 UNC45A ABHD13 CDH3 STK25 TMEM203 YIPF3 ENY2 OAT PSMB8 PABPC1 ASS1 S100P ARHGAP29 ZFYVE21 DHX30 ATP1B1 THOC7 PROM1 PON2 ATF4 IFITM3 SMIM1 SERTAD1 SERPINE2 ACTG1 PHF20L1 DHX15 GMNN SETD5 UBC CHCHD7 SLBP TAF11 BPNT2 GYPC STOML2 TMEM9 RBIS NMD3 ICMT NONO PTS RYK ABI2 BCL11A ANKRD54 TOM1 PARL MSRB1 DNAJC19 RAD51C FLNB VPS35 ANXA3 MRPL3 TSR3 KRT6B TMEM132A LGALS3BP LAMC1 NDUFB5 ZNHIT1 GOLGA7 GAS2L1 GALNT11 ARL5A ARPC4 PPP1R1B USP33 SPRING1 RXRB CHMP2B TFAP2C SGCE RANBP1 RUVBL1 CNOT7 FIP1L1 MAPK13 TMEM59 MYH9 SLC52A2 U2SURP DNM1L SLC20A2 UQCRB C6orf132 CHCHD6 SVBP PTRH2 SORBS3 FAM114A1 UBE2L6 GNL2 SSRP1 POLR2H POP7 PLD3 TINAGL1 TPRA1 CD24 ZFR HSD17B10 SDC2 MAFF GPANK1 PODXL2 HNRNPD B4GALT4 SLC44A2 NARS1 ZC3H15 ZYX IMPACT CSTF3 CTNND1 S100A13 KIAA1191 UBE2R2 MSL3 PDIA6 ACTG2 IFRD2 PRSS21 PPP2R3A MED8 CAVIN3 RHBDD3 IRF2BP2 RPL39L CDC50A SACK1H PCSK7 FBXO2 SERTAD4 ST3GAL4 KCTD9 SLC35A2 KIAA1217 HDAC2 MTHFD2 PDE7A NDUFB6 TPD52L1 PYGB SINHCAF TWF2 JMJD4 PLOD1 VPS28 BAG3 NGDN SLMAP CTNNAL1 CCNY GPATCH4 SPHK1 GSDMD SUMO1 KIN ZDHHC3 PITHD1 FBXO17 HPS1 PFDN6 APOL6 ZNF518A JAGN1 RPL7 ZRANB2 OSBPL9 HADH TBCB NIPSNAP1 SSBP3 CSRP1 ACTN1 PACSIN2 COPG1 TUBB6 PSMC2 TSEN15 NFIB MSH6 LAMB3 ST13 SH3BP5 MTFR1 TMED2 RNF144B BNIP3 NOLC1 SYNM CBR1 SPATS2 MORN2 VPS37B POLDIP3 CNN1 HEXB PRDX6 DUSP23 PTPRF COL2A1 CTTN TTYH1 GOLPH3 HCCS CAPN2 CSNK1E SYCE1L LUZP1 TMEM43 GOT2 CCDC14 MPC2 GAPDH IRF2BPL STT3A MSRB3 CD320 SPPL3 SH3PXD2A MARCKSL1 SSU72 DPYSL2 FOXC1 BST2 SLC7A5 TUBA1A S100B CHMP1A LRRC42 NDUFAF4 SAP30BP TUBB EFNA4 SERPINH1 ZPR1 TXLNG RPS10 SSBP1 PRKRA OXR1 FKBP9 BEX3 GRAMD2B PSMC4 APH1A PHF5A VTCN1 IFT43 ARHGAP5 NUPR1 FUOM TMA7 CBX6 KCNK1 SURF4 DST ATF6B GPT2 PLEKHA1 SEPTIN9 SEC62 CIAPIN1 MRTO4 SLC75A1 MCMBP SEC61A1 ARSA EBAG9 TRA2B TCEAL8 GORASP2 MCM3 DSC3 SLC25A33 PDHA1 SMYD2 PTAR1 NBEAL1 CD151 B4GALT1 TOMM40 SYTL1 SOX4 POLR1C ATP1A1 KRTCAP3 RPAIN GCSH NEU1 TANK MAP1LC3B FAM89B GUK1 RFC2 RPS19 TBL1XR1 RCN2 RABAC1 FBLIM1 PMEPA1 GLB1 IP6K2 OFD1 RPIA ARL8A PSAT1 TNRC6B ZCRB1 MCAM PYURF SMARCB1 CNN2 MSRB2 PSMG1 SS18L2 RNF8 KRT17 ZFPL1 C6orf89 TWF1 MTCH1 DSC2 CSNK1A1 FBXO32 TRAM1 CCNC TRPS1 DSG3 TMEM54
